Paper: PMC11847890
Gene lists read by software from the paper's tables and supplementary files (Rummagene). Names were converted to human gene symbols, whatever the organism studied; row order is not kept.

Column: Table_1.XLSX-Table_S1-Unnamed_4
Genes (92): SLCO2A1, ABCA1, BRIP1, FANCA, CTRC, FOXC2, WNK1, GCGR, GPR68, ITGB4, APOC3, LAMA1, HBS1L, BRCA1, RPE65, PLA2G6, SAG, SIX6, RAPSN, IFNGR1, COL17A1, MYH7, POLE, NANOS3, KCNJ1, XDH, ABCC2, C7, KBTBD13, COX10, PLEC, LIPG, POMC, TRMU, CFTR, PIKFYVE, ZFPM2, PCLO, C6, PRKN, NPHP4, FH, SLX4, EYA1, SCN2A, AANAT, MYO1E, MAGEL2, VARS2, MAK, CAPN3, VPS13B, CPS1, FOXH1, FANCI, UROD, SLC35A3, TRPM1, CDHR1, SLC3A1, OGG1, CTSD, CRYBA4, MBD5, SFTPC, NOTCH1, CRB2, ADGRV1, MFRP, GAA, LHX3, CPAP, SLC26A4, GP9, IFIT1, SLC12A3, NAT1, ACADL, LOXHD1, MPL, PKP2, CACNA1F, FANCC, CDAN1, SLC6A4, HABP2, BCO1, TNFRSF13B, POLG, FUCA1, HOXB13, CYP7B1

Column: Table_1.XLSX-Table_S2-Supplementary_Table_2_SIPS_disease_module
Genes (308): COPA, SLC3A1, RPS27, UROD, HSPA5, NFKBIB, PLEC, BRIP1, CUL1, DDX21, RPS11, SFTPC, PRPF3, SLX4, HSPA1A, RAPSN, FBL, CPS1, VIM, SAG, POLR1A, HSP90AB1, FANCA, SRPK1, SF3B1, RPS27A, HNRNPD, ENO1, HSPA1L, CXCL10, SLC25A13, CPAP, IPO9, VPS13B, RACK1, NANOS3, RPS3A, LUC7L2, RPLP2, NAP1L1, CYP7B1, RPS3, SRC, FANCI, FOXH1, PRKN, SYNE1, RPL35, TEX10, MAGEL2, MAP3K3, SLC38A3, RPL19, RPL18A, CFH, HSP90AA1, PCLO, POMC, VDAC2, GNL3, TUBA3D, RELA, EGFR, IGF2BP1, FUCA1, SLCO2A1, TNFRSF1B, LIPG, RPL4, MYL6, HOXB13, SCN1A, EIF4A3, C6, DHCR7, RPL41, ITGB4, TAB1, EIF3E, FARSB, RPS7, RPS14, RPS15A, U2AF2, RPL22, GCGR, TUBA1A, UBC, SLC6A2, EIF4G2, RPL38, TRAF6, ILF2, TRMU, NAT1, RPL30, RPL6, MAP3K14, GRB2, RPS27L, NFKBIA, RPS16, MYH7, ATP5F1A, MFRP, NOTCH1, NPHP4, YWHAG, KRR1, ELAVL1, CRYBA4, MRPL36, TNFRSF13B, FOXC2, TUBA4A, RPL9, TP53, HNRNPU, ALPK3, APOC3, BRCA1, HNRNPH1, MAK, SLC25A5, SLC26A4, DHRS2, ACTB, TUBB, RPSA, IFNGR1, RPL23A, RPL32, PELP1, IKBKB, ACADL, CTRC, PRMT5, C7, C1QTNF5, RPL21, FLG2, HSPA8, FANCC, H2AC4, RPL3, RPE65, RPLP1, PSMD2, PINX1, HARS1, LAMA1, CDHR1, CDAN1, MAP3K1, YBX1, PSMA7, KPNB1, ZFPM2, POLE, EEF1B2, HNRNPF, RNF149, EIF3D, SLC35A3, RPL18, IFIT1, MAP3K8, RPS17, DICER1, MYBBP1A, PKP2, MYC, EEF1A1, HDAC1, CRB2, ANXA6, SSRP1, TAB2, CYP21A2, SORD, RPL26, MBD5, EBNA1BP2, LHX3, FAU, NFKB1, RPL24, CFTR, PTCD3, CD4, IPO8, RPS12, RPL31, SNRNP200, WNK1, YWHAZ, PIAS1, SP1, H2BC6, H1-3, LYAR, PPP2R2B, RPS18, HSPA9, RNF7, TCOF1, RPL11, LOXHD1, AANAT, OGG1, RPL35A, DNAJB1, EIF2A, MPL, PIKFYVE, RPS6, KCNJ1, UBA52, RPL13A, TNPO1, SART3, NUCLEOLIN, PM20D1, RPS24, STOML2, ABCC2, DMBT1, NOLC1, RPS13, GTPBP4, FXR1, XDH, VARS2, ADGRV1, PLA2G6, IKBKG, GAPDH, H2BC14, DNAJA2, SIX6, ABCA1, GNAI2, RBM10, GCN1, RPL37A, ATP1A3, RPL28, SPTAN1, HABP2, DDX19B, EIF3I, COL17A1, TCP1, RPS4X, HRNR, POLG, TUFM, RPL7, GPR68, CHUK, GAA, RPS29, TNFRSF1A, SLC25A4, RPL13, PCNA, KBTBD13, PCBP2, MYO1E, LDLR, ARHGEF4, ARRB2, TRPM1, CAPN3, CACNA1F, SRP14, HSPA4, RPS9, RPL27A, KRT18, NEDD8, HBS1L, ZNF326, CTSD, SLC6A4, NPM1, RPL10, WDR77, LRPPRC, COX10, HNRNPM, TARBP2, SLC12A3, GP9, IMMT, DHX36, SCN2A, VARS1, RPS10, FH, EYA1, BCO1, RPL23, C1QBP, FBXL13, RPL8, RPL5, HSPD1

Column: Table_1.XLSX-Table_S3-Supplementary_Table_3_Genes_in_ME_CFS_disease_modules
Genes (658): TYMP, TUBB1, TRA, ACTB, OGG1, NXF1, RPL23, GJB1, UBXN1, SLC25A15, SLC22A6, VDAC2, ZBTB3, TTC9C, CSH2, PRKCD, RNF7, NANOS3, MAP3K14, RPL37A, SAG, HSPA4, CPAP, EEF1B2, HABP2, MYC, GJA9, MAP3K3, RPL7A, PPP6R2, PABPC3, PIAS2, RPL32, DDX5, DENND6B, NFKB1, SLC3A2, CD3G, HNRNPM, NDUFA12, LMF2, TAGLN, B3GAT3, RPSA, SORD, ILF2, TP53, GRIN1, EEF1A1, DNAJB1, WDR74, MPL, KLHDC7B, SFTPC, NOP58, SCN1A, DMBT1, LMNA, PRKCE, MEP1B, DDX42, RPS15A, NOX3, SMARCA2, RPL23A, IKBKE, SPTAN1, HARS1, LBHD1, ARHGEF4, PRMT5, GP9, ADD1, ATP1A3, CHUK, PCLO, GABRB1, DHX36, EFTUD2, LCK, TMEM223, STOML2, RAPSN, MYBPC3, GJA10, MLF2, XK, RPS19, MAPK14, KBTBD7, PLXNB2, SYNE1, HNRNPF, PCNA, BCAM, YWHAZ, PLD5, SF3B1, COPE, ARMH4, TRMU, RPL31, NOLC1, SIX6, MYH9, PWP1, AR, EIF3E, SNRNP200, OPRD1, CCDC38, ITGB4, HSPA5, RELA, RACK1, PTCD3, WNK1, VDAC3, TRAF6, SLC25A5, SLC38A3, RPL18, SRC, RPL8, GNAI2, RPS14, MIOX, ACR, FH, KCNJ1, COPB2, POLG, ABCA1, RPS3A, DICER1, MYO1E, UBA52, LUC7L2, RPS6, NFKBIA, FBXL13, ZNHIT1, CFTR, MRPS31, RPS4X, FARSB, ANKDD1B, C1QBP, EIF3D, GAPDH, INTS5, TPT1, PPHLN1, RPE65, PRSS41, MAPK8IP2, GPR68, RPL38, RPL5, SSRP1, RPL24, PDIA3, UQCC3, NAT1, NUCLEOLIN, COPG2, POMC, PTGER4, TOX4, HNRNPH1, HSPA1L, HBS1L, PCBP2, DNAJA2, CANX, ADM2, ARHGAP42, HSPD1, PRPF3, SMAD2, PINX1, TFRC, TACO1, RPL35A, ATP5F1C, CEP95, SULF1, CD44, ZFPM2, GFAP, CTSD, PRRT4, AHNAK, HSPB1, ICAM2, SLC22A25, SLC22A24, SLC35A3, TEX54, NEDD8, POLR2G, RPL4, HSP90AB1, LRRN4CL, HRNR, SNRPF, CFH, XDH, RPS17, LRRC63, C11orf98, CTRC, MLLT10, GRIA4, SRPK1, PSMC5, EIF3I, RPL27, IKBKG, ALPK3, POLG2, MRPS27, SLC4A5, APOC3, RPL28, ADAMTS19, MFRP, GCN1, CHRM1, PRKCG, HNRNPD, KLRD1, ERN1, TUBA3D, HUS1, TBL2, RPS12, HSP90AA1, LIPG, IPO8, CD4, COX10, RPL13, TNFRSF1B, BCAT2, HNRNPUL2, EPB41, SACM1L, ANXA2, GASK1B, CEBPB, CD3D, ADD3, BRIP1, ATP5F1A, GRIA2, TMEM179B, H2BC6, LILRB2, CYP21A2, AREL1, CHKB, TUBGCP6, CSH1, FANCC, RPL30, SIAH3, RBM28, RBM4, LOC107987479, GH1, FAU, ADD2, RSL1D1, ARSA, RPL11, HLA-F, MBD5, H2BC14, LTA4H, HSPA1A, MAGEL2, MYH7, ABCC2, LMNB1, AGO4, PTPRC, TCOF1, SCN2A, CAPN3, LHX3, PRR29, FGD6, COPA, RBM10, CXCL10, MTRF1, KRT18, SYCE3, TNFRSF1A, MCM5, HDAC2, C5orf52, SMARCC1, SCGB1A1, H2AC4, RPS24, IMMT, SLC12A3, SMARCC2, PRKACB, SART3, PPP2R2B, EIF4A3, CCDC47, RABL2B, POLE, U2AF2, TNFRSF13B, NAP1L1, SLC22A9, CYP7B1, RIT2, SLC6A2, RPS16, RPS27, MAP3K7, DDX3X, SCYL2, WBP4, ANXA1, USP44, VARS2, RPS23, NEBL, FUCA1, TAP1, TCP1, CLDN20, ZC3H13, CIMAP1B, NTN4, POLGARF, GNAZ, SMARCD2, SLC35B2, SLC22A10, SFPQ, MME, VIM, ART3, HNRNPC, ZNF326, LCP1, RPL14, MTCH2, MOV10L1, SF3B6, RPS18, LOXHD1, C7, VEZT, PHLDA3, ACADL, RPS11, CD1D, MAPK12, RPLP1, GRIA1, KBTBD13, PRKN, EIF2A, CUL1, ARRB2, HDAC10, PSMD2, PRKCH, RNF149, RPL27A, BRCA1, HOXB13, DHX15, UBB, RPL21, TBK1, PLEC, TRPM1, RPS29, TRABD, COPB1, NAA16, GANAB, EBNA1BP2, OTOG, RPL41, SYT4, COL17A1, UBC, PIKFYVE, GNL3, CALR, SLCO2A1, NRGN, ELOF1, PRKCZ, ROM1, HSPA9, HLA-DQA1, YBX1, VARS1, TUBA1A, RPL19, ANXA6, RAN, AANAT, U2AF1, SLC25A4, CNP, FOXC2, RPL7, TAB1, DCAF7, COPG1, PIAS1, LIMD2, SLX4, GPBAR1, LYAR, ERICH6B, PRKACG, C6, SLC3A1, LHB, EPHA7, NFKB2, METAP2, NR2C1, EIF4G2, TEX10, SCO2, ITPKA, MAK, MYBBP1A, BSCL2, H1-3, ELF1, HSPA8, SIN3A, HLA-DRB1, FBL, RPL10A, DDX19B, WDR77, DHCR7, PANX2, TAPBP, STX5, SLC22A8, SLC6A4, BRIX1, DDX51, CASR, CPS1, FANCI, TEX2, H1-10, BET1L, COPZ2, C11orf97, IFNGR1, ELAVL1, RPL9, RPLP0, CUL4A, ACE, AMDHD1, PSMA7, SHANK3, TIAM2, PLA2G4D, GNA15, YWHAG, CD8A, RPS27A, MAPK11, PLA2G6, RPS27L, HAL, GRB2, EYA1, RPL35, SELENOO, PRKCQ, VPS13B, HERC5, ADGRV1, CRYBA4, RPS10, AAAS, ASRGL1, PTPN12, MAP3K8, SLC25A13, SLC25A6, SMAD3, CYP2D6, ZBED5, SCN4A, EGFR, RPLP2, SMARCA4, MDN1, SKIDA1, ASGR2, ARCN1, CBY2, SP1, GTF2F2, LILRB1, FLG2, CPB2, MARCKSL1, CD79B, RPL26, SBF1, IKBKB, RPL29, CSKMT, FOXO1, MUC19, RGS19, GFPT1, TUBA4A, SLC26A4, RPL6, RPL18A, SLC2A1, HLA-G, TAB2, PRKACA, PELP1, CPT1B, LRPPRC, IPO9, DDX21, LAMA1, NCAPH2, CYP2D7, EIF3M, TPTE, COPZ1, FGA, LDLR, CRB2, H2BC21, ESR1, RPL17, C1QTNF5, ENO1, CPLX2, HLA-E, H2AX, PLEK, UROD, HDAC1, TMEM144, HLA-C, GNG3, RPL3, IGF2BP1, SMARCB1, CDAN1, RPS20, FTSJ3, MYL6, RPS13, MORN2, CACNA1F, EML3, CDHR1, PEX6, TUBB, RPS8, GCGR, HNRNPU, HLA-B, NPHP4, RPS3, KBTBD6, PRKCB, BCO1, STRADA, HAND1, SLC25A30, B2M, TUFM, DHX30, NFKBIB, RPL13A, ARRB1, SRP14, KRR1, FOXH1, CSHL1, CGB3, RBBP4, GH2, TFB1M, CYP2A6, HSPB8, EEF1G, KCNH6, NOTCH1, HLA-A, MRPL36, PKP2, PRKDC, PM20D1, GAA, RAF1, PRSS56, FXR1, COG3, PRKCI, FANCA, RPS21, MTA2, RPL22, PABPC1, PRKCA, PRICKLE1, RPS7, PRKD1, NR3C1, GTPBP4, HMGN1, TARBP2, DHRS2, RGCC, MAP3K1, ABCB1, NPM1, KARS1, TAP2, TAF6L, CRACR2A, KPNB1, RPL10, POLR1A, TNPO1, SMURF2, BACH2, RPS9, VDAC1, IFIT1, TUT1, EIF4A2, CASP8AP2
